Paper: PMC13469595
Gene lists read by software from the paper's tables and supplementary files (Rummagene). Names were converted to human gene symbols, whatever the organism studied; row order is not kept.

Column: Table5.xlsx-MC_Tumor_Normal-Table_S5_Top_differentially_expressed_genes_in_MC_Tumor_vs_Normal_up_Tumor_down_Normal
Genes (1674): ABCA1, ABCB8, ABCC1, ABCC4, ABCF1, ABHD14B, ABHD2, ABRACL, ACADVL, ACAP2, ACBD3, ACER3, ACOT7, ACP5, ACSL4, ACTB, ACTG1, ACTN4, ACTR2, ACTR3, ADAM12, ADAR, ADCYAP1, ADGRE2, ADGRE5, ADIPOR1, ADRB2, ADRM1, AFF4, AGO3, AGTRAP, AHI1, AHNAK, AHR, AIP, AK2, AKAP12, AKAP13, AKAP9, AKIRIN1, AKIRIN2, AKNA, AKR1A1, ALAS1, ALDH1A1, ALDOA, ALG13, ALKBH7, ALOX5, ALOX5AP, ALS2, AMD1, ANAPC11, ANAPC16, ANAPC5, ANKRD10, ANKRD28, ANKRD37, ANKRD44, ANP32A, ANP32B, ANXA1, ANXA11, ANXA4, ANXA6, ANXA7, AP1S2, AP2M1, AP2S1, AP3S1, APEX1, APH1A, APOC1, APOE, APRT, AQP3, AREG, ARF1, ARF4, ARF5, ARF6, ARFGAP3, ARGLU1, ARHGAP15, ARHGAP18, ARHGAP25, ARHGDIA, ARHGDIB, ARHGEF2, ARHGEF6, ARID1B, ARID4B, ARID5B, ARIH2, ARL2BP, ARL4A, ARL5A, ARL6IP1, ARL6IP4, ARL6IP5, ARL8B, ARLN, ARMCX3, ARMH1, ARPC1B, ARPC2, ARPC3, ARPC5, ARPP19, ARRB2, ASAH1, ASH1L, ATF4, ATG12, ATOX1, ATP1A1, ATP1B3, ATP2A3, ATP5F1A, ATP5F1B, ATP5F1C, ATP5F1D, ATP5F1E, ATP5IF1, ATP5MC1, ATP5MC2, ATP5MC3, ATP5ME, ATP5MF, ATP5MG, ATP5MJ, ATP5MK, ATP5PB, ATP5PD, ATP5PF, ATP5PO, ATP6AP1, ATP6AP2, ATP6V0A2, ATP6V0B, ATP6V0C, ATP6V0D1, ATP6V0E1, ATP6V1F, ATP6V1G1, ATRAID, ATRX, ATXN10, AUP1, AURKAIP1, AZIN1, B2M, B4GALT1, B4GALT5, BACE2, BACH1, BAG1, BANF1, BATF, BAX, BAZ1A, BBLN, BCAP29, BCAP31, BCAS2, BCL2A1, BCL7B, BCLAF1, BET1L, BEX3, BEX4, BFAR, BHLHE40, BIRC2, BIRC3, BLOC1S2, BLOC1S6, BLVRA, BNIP2, BNIP3L, BPTF, BRD2, BRI3, BRK1, BSG, BST2, BTF3, BTF3L4, BTG1, BTG2, BTG3, BTK, BTN3A2, BUB3, BUD31, C11orf58, C12orf57, C18orf32, C19orf53, C1QBP, C1orf162, C9orf78, CALCOCO2, CALM1, CALM2, CALM3, CALR, CALU, CAMLG, CAMTA1, CANX, CAP1, CAPG, CAPRIN1, CAPZA1, CAPZA2, CAPZB, CARD16, CAST, CATSPER1, CAVIN2, CBX3, CCDC12, CCDC47, CCDC85B, CCDC88A, CCL2, CCL4, CCL4L2, CCND3, CCNDBP1, CCNG1, CCNH, CCNI, CCNL1, CCT2, CCT3, CCT4, CCT5, CCT6A, CCT7, CCT8, CD151, CD164, CD22, CD33, CD37, CD38, CD44, CD46, CD47, CD48, CD52, CD53, CD55, CD58, CD59, CD63, CD68, CD74, CD81, CD82, CD83, CD84, CD9, CD99, CDC37, CDC42EP3, CDC42SE1, CDK15, CDK2AP2, CDK4, CDK5RAP3, CDKN1A, CDV3, CELF2, CFAP97, CFL1, CGGBP1, CHCHD10, CHCHD2, CHCHD3, CHD1, CHD2, CHD9, CHLSN, CHMP1B, CHMP2A, CHMP2B, CHMP3, CHMP4A, CHMP5, CHORDC1, CHST11, CHST12, CHURC1, CIAO2A, CIAO2B, CIB1, CIRBP, CISD2, CKLF, CKS2, CLCN3, CLDND1, CLIC1, CLINT1, CLK1, CLNK, CLNS1A, CLTA, CLTB, CLU, CMA1, CMC2, CMPK1, CMTM3, CMTM6, CNBP, CNIH1, CNN2, CNOT2, CNOT4, CNOT7, CNPY3, CNRIP1, COMMD6, COMT, COPA, COPB2, COPE, COPS6, COPS9, COPZ1, CORO1A, COTL1, COX14, COX16, COX4I1, COX5A, COX5B, COX6A1, COX6B1, COX6C, COX7A2, COX7A2L, COX7B, COX7C, COX8A, COXFA4, CPA3, CPEB4, CPM, CRBN, CREM, CRIP1, CRTAP, CSDE1, CSF1, CSF2RB, CSK, CSNK1A1, CSNK1D, CSNK2B, CSRNP1, CST3, CST7, CSTB, CTNNBL1, CTR9, CTSB, CTSC, CTSD, CTSG, CTSS, CTSW, CUTA, CWC25, CXCL16, CYB5R3, CYBA, CYC1, CYCS, CYLD, CYRIB, CYSTM1, DAZAP2, DBI, DCAF7, DCTN2, DCTN3, DCTN4, DCXR, DDAH2, DDIT4, DDOST, DDX17, DDX18, DDX21, DDX24, DDX39A, DDX46, DEGS1, DENND1B, DENND4A, DENND4C, DGUOK, DHRS7, DNAJA1, DNAJA2, DNAJB11, DNAJB6, DNAJB9, DNAJC15, DNAJC19, DNAJC2, DNAJC3, DNAJC4, DOCK10, DOK2, DPP7, DR1, DRAP1, DSE, DTNBP1, DUSP1, DUSP10, DUSP2, DUSP6, DUT, DYNC1H1, DYNLRB1, DYNLT1, ECH1, EDEM2, EDF1, EEF1A1, EEF1B2, EEF1D, EEF1G, EEF2, EFCAB14, EFHD2, EGR1, EGR3, EHD1, EID1, EIF1, EIF2A, EIF2AK1, EIF2AK2, EIF2S3, EIF3A, EIF3D, EIF3E, EIF3F, EIF3G, EIF3H, EIF3I, EIF3J, EIF3K, EIF3L, EIF3M, EIF4A1, EIF4A2, EIF4A3, EIF4B, EIF4E, EIF4E2, EIF4G2, EIF4H, EIF5, EIF5A, EIF6, ELAVL1, ELL2, ELMO1, ELOB, ELOC, ELOVL5, EMC10, EMC4, EMC7, EMD, EML4, ENO1, ENSA, ENY2, EPAS1, EPC1, ERCC1, ERGIC1, ERGIC2, ERGIC3, ERH, ERP29, ERP44, ESD, ESYT1, ETF1, ETFB, ETNK1, EVI2B, EWSR1, EXOSC8, FAAP20, FAM107B, FAM110A, FAM133B, FAM13B, FAM177A1, FAM50A, FAM53C, FAU, FBL, FBP1, FBXL5, FBXO34, FBXO7, FCER1A, FCER1G, FDFT1, FER, FERMT3, FGFR1OP2, FHL3, FIBP, FIS1, FKBP1A, FKBP2, FKBP4, FKBP5, FKBP8, FLI1, FLNA, FLOT1, FNBP1, FNBP4, FNDC3B, FOSB, FOSL2, FOXN3, FOXP1, FTL, FUS, FXYD5, FYRD1, G3BP1, G3BP2, GABARAP, GABARAPL2, GADD45B, GADD45GIP1, GALC, GALNT6, GAPDH, GATA2, GCSAML, GDI1, GDI2, GGNBP2, GHITM, GLA, GLIPR2, GLUD1, GLUL, GM2A, GMFG, GMPR, GNA15, GNAQ, GNAS, GNB2, GNG5, GNPTAB, GNPTG, GNS, GOLGA4, GOLPH3, GPBP1, GPI, GPR183, GPSM3, GPX1, GPX4, GRAP2, GRB2, GRINA, GRN, GSTK1, GSTM3, GSTO1, GSTP1, GTF2A2, GTF2B, GTF2F1, GTF3A, GTF3C6, GUK1, GUSB, GYPC, H2AJ, H2AX, H2AZ2, H3-3A, H3-3B, HADHA, HAVCR2, HAX1, HBP1, HBS1L, HCFC1R1, HCLS1, HCST, HDC, HDLBP, HEBP2, HECTD1, HERC1, HERPUD1, HES4, HEXB, HIF1A, HIGD2A, HINT1, HIPK1, HLA-A, HLA-B, HLA-C, HLA-DPA1, HLA-DPB1, HLA-DRA, HLA-DRB1, HLA-E, HLA-F, HLTF, HM13, HMGA1, HMGB1, HMGB2, HMGN1, HMGN2, HMGN3, HMGN4, HNRNPA0, HNRNPA1, HNRNPA2B1, HNRNPA3, HNRNPAB, HNRNPC, HNRNPD, HNRNPDL, HNRNPF, HNRNPH1, HNRNPK, HNRNPM, HNRNPR, HNRNPUL1, HOOK3, HP1BP3, HPCAL1, HPGD, HPGDS, HPRT1, HS3ST1, HSBP1, HSD17B11, HSD17B12, HSD17B4, HSF1, HSP90AA1, HSP90AB1, HSP90B1, HSPA4, HSPA5, HSPA9, HSPB1, HSPE1, HTATIP2, ICAM1, ICAM3, ID2, IDH2, IDH3G, IDS, IER2, IER3, IER5, IFI16, IFI27L2, IFI6, IFITM1, IFITM2, IFITM3, IFNGR1, IFNGR2, IFRD1, IGBP1, IGFLR1, IKZF3, IL18, IL18R1, IL2RG, IL4R, IL6ST, IL9R, ILF2, ILF3, ILK, IMP3, INSIG1, INTS6, IQGAP1, IRF1, IRF2BP2, ISCU, ISG15, ITGA4, ITGAE, ITGAV, ITK, ITM2A, ITM2B, ITM2C, ITSN2, IVNS1ABP, JAK1, JAZF1, JMJD1C, JMJD6, JPT1, JTB, JUN, JUNB, JUND, KCNH2, KCTD20, KDELR1, KDELR2, KDM6B, KHDRBS1, KIF13B, KIF5B, KIT, KLF10, KLF6, KLRG1, KMT2C, KMT2E, KPNB1, KRAS, KRTCAP2, KTN1, LACTB, LAGE3, LAIR1, LAMP1, LAMTOR1, LAMTOR2, LAMTOR4, LAMTOR5, LAPTM4A, LAPTM5, LASP1, LAT, LAT2, LAX1, LCP1, LCP2, LDHA, LDHB, LDLRAD4, LEO1, LEPROTL1, LGALS1, LGALS3, LGALS9, LIF, LIMD2, LIMS1, LITAF, LMAN1, LMAN2, LMNA, LMNB1, LMO4, LPCAT2, LPXN, LRMDA, LRPAP1, LRRFIP1, LRRFIP2, LSM14A, LSM2, LSM3, LSM4, LSM5, LSM7, LSM8, LTAP1, LTC4S, LUC7L2, LUC7L3, LY6E, LYN, LYPLA1, LYST, M6PR, MACF1, MACROH2A1, MAF1, MAFF, MAGED2, MAGOH, MALT1, MAN2B1, MANBA, MANF, MAOB, MAP2K3, MAP3K2, MAP3K8, MAP4K5, MAPK1, MAPK1IP1L, MAPK6, MAPRE2, MAST4, MAT2A, MAT2B, MAX, MBD4, MBNL1, MBP, MCL1, MCTP2, MDH1, MDH2, MEA1, MEAF6, MED10, METTL21A, METTL9, MFF, MICOS10, MICOS13, MIEN1, MIF, MITF, MKRN1, MLEC, MLF2, MLPH, MMADHC, MOB1A, MORF4L1, MORF4L2, MPC1, MPC2, MPG, MPHOSPH8, MPP1, MRFAP1, MS4A2, MSN, MSRA, MT1F, MT1X, MTCH1, MTDH, MTHFD2, MYADM, MYDGF, MYH9, MYL12A, MYL12B, MYL6, MYO9B, N4BP2L2, NAA10, NAA38, NABP1, NACA, NAMPT, NAP1L1, NAPA, NARF, NASP, NBAS, NBDY, NBEAL1, NCF1, NCF4, NCOA4, NCOR1, NDEL1, NDFIP1, NDFIP2, NDUFA1, NDUFA12, NDUFA2, NDUFA3, NDUFA5, NDUFA6, NDUFAB1, NDUFAF3, NDUFB1, NDUFB10, NDUFB11, NDUFB2, NDUFB3, NDUFB4, NDUFB5, NDUFB6, NDUFB7, NDUFB8, NDUFB9, NDUFC1, NDUFS5, NDUFS6, NDUFS7, NDUFS8, NDUFV1, NDUFV2, NEDD8, NEK1, NEU1, NFAT5, NFATC1, NFKB1, NFKB2, NFKBIA, NFKBIB, NFKBID, NFKBIZ, NHERF1, NHP2, NHSL3, NICOL1, NINJ1, NIPBL, NKTR, NME2, NME3, NME4, NOL7, NONO, NOP10, NOP53, NOP58, NOSIP, NPC2, NPM1, NR1H2, NR3C1, NR4A1, NR4A2, NRBP1, NSMCE1, NT5C, NT5C3A, NTRK1, NUCB1, NUCB2, NUCLEOLIN, NUDC, NUDT14, NUP58, NUP98, NUTF2, NXT1, OAZ1, OCIAD1, ODC1, OLA1, OPTN, OS9, OSBPL8, OST4, OSTC, OSTF1, OTUB1, OXA1L, P2RX1, P4HA1, P4HB, PA2G4, PABPC1, PABPC4, PAFAH1B1, PAG1, PAIP2, PAK1, PAK2, PALM2AKAP2, PAPOLA, PARK7, PARP1, PARP4, PARVB, PBX1, PCBP1, PCBP2, PCM1, PCMT1, PCNP, PDCD6, PDCD6IP, PDE4A, PDIA3, PDIA4, PDIA6, PDLIM5, PEF1, PER1, PFDN5, PFN1, PGAM1, PGD, PGK1, PGLS, PHACTR4, PHB1, PHB2, PHF1, PHF20, PHF3, PHIP, PHLDA2, PHPT1, PIAS1, PIH1D1, PIM1, PIM3, PIN1, PKIG, PKM, PLAAT4, PLAT, PLAUR, PLD3, PLEKHA2, PLEKHB2, PLEKHF2, PLGRKT, PLIN2, PLK3, PLP2, PLPP1, PMEPA1, PMP22, PMPCB, PNISR, PNN, PNP, PNPLA2, PNRC1, PNRC2, POLD4, POLE4, POLR1D, POLR1F, POLR1H, POLR2A, POLR2E, POLR2G, POLR2J, POLR2K, POLR2L, POLR3GL, POMP, PPCS, PPDPF, PPIA, PPIB, PPIG, PPM1G, PPP1CA, PPP1CB, PPP1CC, PPP1R10, PPP1R11, PPP1R12A, PPP1R15A, PPP1R15B, PPP1R18, PPP1R2, PPP2CA, PPP3CA, PPP4C, PPP4R2, PPP6C, PPT1, PRDX1, PRDX2, PRDX3, PRDX5, PRDX6, PRELID1, PRKAR1A, PRKCB, PRKD3, PRKX, PRMT1, PRMT2, PRNP, PRPF38B, PRPF40A, PRPS2, PRR13, PRRC2C, PSAP, PSMA1, PSMA2, PSMA3, PSMA4, PSMA5, PSMA6, PSMA7, PSMB1, PSMB10, PSMB2, PSMB3, PSMB6, PSMB8, PSMB9, PSMC1, PSMC3, PSMC5, PSMC6, PSMD1, PSMD11, PSMD13, PSMD2, PSMD4, PSMD7, PSMD8, PSME1, PSME2, PSMF1, PSMG2, PTBP1, PTBP3, PTDSS1, PTGES3, PTGS1, PTGS2, PTMA, PTMS, PTP4A1, PTP4A2, PTPN2, PTPN6, PTPN7, PTPRC, PYCARD, PYURF, QPCT, R3HDM4, RAB10, RAB11A, RAB11B, RAB1A, RAB21, RAB27B, RAB2A, RAB32, RAB33A, RAB34, RAB37, RAB5A, RAB5C, RAB6A, RAB7A, RAB8A, RAB9A, RABAC1, RABGGTB, RAC1, RAC2, RACK1, RAD21, RAD23A, RAD23B, RALB, RALGAPA1, RALY, RAN, RANBP1, RANBP2, RAP1A, RAP1B, RARA, RASA2, RASGEF1B, RASGRP4, RASSF1, RASSF5, RBBP4, RBBP8, RBCK1, RBIS, RBKS, RBM17, RBM25, RBM3, RBM39, RBM4, RBM42, RBM6, RBMX, RBX1, RCN2, REEP5, REL, RELB, RENBP, REPS1, RER1, REX1BD, RFTN1, RGS1, RGS10, RGS16, RGS19, RGS2, RHBDD2, RHEB, RHEX, RHOA, RHOB, RHOBTB3, RHOC, RHOF, RHOG, RHOH, RIN3, RIPK2, RNASEH2B, RNASEH2C, RNASEK, RNASET2, RNF10, RNF11, RNF114, RNF130, RNF145, RNF149, RNF167, RNF181, RNF213, RNF7, RNH1, RNPS1, RO60, ROCK1, RPAIN, RPN1, RPN2, RRBP1, RSBN1L, RSF1, RSL1D1, RSRC2, RSRP1, RTF2, RTN3, RTN4, RTRAF, RUNX3, RWDD1, RYBP, S100A10, S100A11, S100A4, S100A6, SAFB, SAFB2, SAMSN1, SAP30BP, SARAF, SAT1, SAT2, SCAF11, SCAMP2, SCAND1, SCP2, SDF2L1, SDF4, SDHC, SDHD, SEC11A, SEC11C, SEC13, SEC22C, SEC24D, SEC31A, SEC61B, SEC61G, SEC62, SEL1L, SELENOH, SELENOK, SELENOS, SELENOT, SELENOW, SEM1, SEMA4D, SEMA7A, SENP6, SEPTIN6, SEPTIN7, SEPTIN9, SERBP1, SERF2, SERINC1, SERINC3, SERP1, SERPINB6, SERTAD1, SETD5, SF1, SF3A2, SF3B1, SF3B2, SF3B5, SF3B6, SFPQ, SFT2D1, SGK1, SH3BGRL, SH3BGRL3, SH3KBP1, SHISA5, SIGLEC6, SIL1, SIVA1, SKAP1, SKIL, SKP1, SLBP, SLC16A3, SLC18A2, SLC1A5, SLC25A3, SLC25A39, SLC25A5, SLC25A6, SLC26A2, SLC2A3, SLC3A2, SLC43A3, SLC44A1, SLC45A3, SLC7A5, SLTM, SMAP1, SMARCA5, SMCHD1, SMDT1, SMG1, SMIM1, SMIM26, SMIM3, SMIM7, SMYD3, SNAP23, SNRNP70, SNRPB, SNRPC, SNRPD1, SNRPD2, SNRPD3, SNRPE, SNRPN, SNX17, SNX29, SNX3, SNX5, SNX6, SOCS1, SOCS3, SOD1, SOD2, SP100, SPATS2L, SPCS1, SPCS2, SPCS3, SPG21, SPI1, SPINT2, SPNS1, SPPL2A, SQSTM1, SRA1, SREK1, SRGN, SRI, SRP14, SRP72, SRP9, SRPRA, SRSF10, SRSF11, SRSF2, SRSF4, SRSF5, SRSF7, SSB, SSBP1, SSNA1, SSR1, SSR2, SSR3, SSR4, SSU72, ST13, ST3GAL4, STAP1, STARD3NL, STAT1, STAT3, STAU1, STIP1, STK17B, STK4, STMN1, STMP1, STOML2, STRAP, STUB1, STX11, STXBP2, STXBP6, SUB1, SUGT1, SUMF2, SUMO1, SUMO2, SUPT4H1, SURF4, SVIP, SVOPL, SWAP70, SYNGR2, SYPL1, SYTL2, SYTL3, TACC1, TADA3, TAF15, TAF1D, TAF7, TAF9, TAGLN2, TALDO1, TANK, TAOK3, TAP1, TAPBP, TAX1BP1, TBCA, TBCB, TBPL1, TBXAS1, TCEA1, TCF25, TCP1, TECR, TENT5A, TERF2IP, TESC, TESPA1, TGFB1, TGIF1, TGOLN2, THOC7, THRAP3, TIAL1, TIMM13, TIMM17A, TIMP1, TIMP3, TIPARP, TIPRL, TKT, TLN1, TM9SF2, TMA7, TMBIM1, TMBIM6, TMED10, TMED2, TMED4, TMED5, TMED9, TMEM147, TMEM14B, TMEM14C, TMEM154, TMEM160, TMEM165, TMEM176A, TMEM176B, TMEM179B, TMEM219, TMEM230, TMEM255B, TMEM256, TMEM258, TMEM50A, TMEM59, TMEM9B, TMF1, TMOD1, TMOD3, TMSB10, TMSB4X, TMUB1, TMX1, TMX4, TNFAIP3, TNFAIP8, TNFRSF12A, TNFRSF14, TNFRSF18, TNFRSF9, TNFSF10, TNIP1, TNRC6B, TOB1, TOMM20, TOMM22, TOMM5, TOX4, TP53BP2, TPI1, TPM3, TPM4, TPP1, TPR, TPSAB1, TPSB2, TPSD1, TPST2, TRA2B, TRAF1, TRAM1, TRAPPC1, TRIR, TRMT112, TSC22D1, TSC22D3, TSEN54, TSPO, TSPYL2, TSTD1, TUBA1A, TUBA1B, TUBA1C, TUBB, TUBB4B, TUBGCP2, TUFM, TWF2, TXN, TXN2, TXNDC12, TXNDC15, TXNDC17, TXNL1, TYMP, TYROBP, U2AF1, UBA2, UBA52, UBA7, UBC, UBE2A, UBE2B, UBE2D2, UBE2D3, UBE2E3, UBE2I, UBE2J1, UBE2L3, UBE2L6, UBE2N, UBE2S, UBE2V1, UBE3A, UBL5, UBQLN1, UBR4, UBXN1, UBXN4, UCP2, UFC1, UQCC2, UQCR10, UQCR11, UQCRB, UQCRC1, UQCRC2, UQCRFS1, UQCRH, UQCRQ, USP11, USP15, USP48, USP53, UXT, VAMP2, VAMP8, VAPA, VASP, VAT1, VCP, VDAC1, VDAC2, VIM, VMA21, VMP1, VPS13C, VPS28, VPS29, VPS37B, VTI1B, VWA5A, WAS, WBP2, WDR1, WDR83OS, WIPF1, WIPF2, WSB1, WTAP, XBP1, XRCC5, XRCC6, YBX1, YBX3, YPEL5, YTHDF2, YWHAB, YWHAG, YWHAQ, YWHAZ, YY1, ZBTB20, ZC3H12A, ZC3H15, ZC3HAV1, ZEB2, ZFAND2A, ZFAND3, ZFAND5, ZFAND6, ZFC3H1, ZFP36, ZFP36L1, ZFP36L2, ZMAT2, ZMYM2, ZNF207, ZNF331, ZNF428, ZNF511, ZNF593, ZNF706, ZNF800, ZNHIT1, ZYX
